Paper: PMC6390244
Source: Rummagene, which extracts columns of genes from supplementary tables. Genes are given as human symbols even where the study used another organism, and not in the table's order.

Column: ECAM2019-7826769.nxml--Gene_symbol
Caption: drug discovery within the wide application of computational target fishing technology. As shown in **Table 2**  Information of candidate targets, their corresponding gene symbols, and their degrees of correlation with compoundsGABRA1PTGS2SLC6A2CHRM1ADRA1BCHRM2CHRM3ADRA1AADRB1ADRB2PTGS1SLC6A3ADRA2AADRA2cPKIAGABRA2ADRA2BGABRA6SCN5ASLC6A4HTR2AADRA1DPDE3ADRD1LTA4HMAOAMAOBGABRA3GRIA2RXRA
Genes (29): GABRA2 SCN5A PTGS2 SLC6A4 PKIA SLC6A3 ADRB2 PTGS1 GABRA6 MAOA ADRA2B DRD1 CHRM1 CHRM3 ADRA1A ADRA1D RXRA LTA4H ADRB1 MAOB ADRA2A GABRA1 CHRM2 ADRA1B HTR2A PDE3A GRIA2 GABRA3 SLC6A2
